Paper: PMC11906622
Source: Rummagene, which extracts columns of genes from supplementary tables. Genes are given as human symbols even where the study used another organism, and not in the table's order.

Column: 41467_2025_57167_MOESM4_ESM.xlsx-Fig_1a-Gene_name
Genes (140): CORIN, ESM1, SRPX, COL6A3, SPAG5, ARHGAP25, ANXA2, ITGA11, KLF6, TNF, CARD11, SLC4A11, UNC13B, PACRG, PCDHB14, TFAP4, HAUS8, ASTN1, CAPG, CCNE2, BHLHA15, MCOLN2, HASPIN, RYR1, NAPSA, SLPI, GP2, ADAMTSL2, KDM2B, BUB1B, COL3A1, CLIP2, CCR2, SMOC2, HAVCR2, IFNLR1, PBK, MMP13, PKIA, CXCR4, DERA, SOAT1, NT5C1A, CD63, DDR1, ANGPTL2, SCG3, FOXJ1, RUNX1T1, SRMS, CIB3, SVEP1, MEOX1, VAX2, TNFRSF10B, GGT7, EFEMP2, PCOLCE, COL5A1, AK1, PTGFRN, RASL10A, WNT10A, CCR3, SEMA3B, FCGBP, GPNMB, SSTR2, FRZB, SEMA4D, CNN1, CDKN3, EVI2A, LSP1, SYTL2, PLXNB3, SPP1, MTHFD2, PSME3, TRAF1, CD300A, ANKRD1, MSC, TNFSF13B, MELK, PTAFR, CRYBG2, GAST, SPTBN5, ADCY7, PTPRC, LUM, ADGRG6, ESPL1, EGR2, SERPINB8, NRG1, CCDC3, ICAM4, NTRK1, ENDOD1, ATP8A1, C5AR1, CENPE, KCNA4, CPXM1, KIFC1, PKMYT1, BNIPL, KNTC1, PNMA1, CCNB2, GLDN, TLR1, ACTC1, KRT17, NCAPG2, ANGPT1, PARVG, SERPINA5, CAPN6, IQGAP3, ASPM, KIF20A, SLC1A4, PTPRO, ARHGEF2, S100A11, ADCYAP1R1, IL7R, IER3, KRT82, LY6D, PTGER4, GNG2, GLI3, HOXB7, EPHA3, HOXC6, DUSP2
